Source: Rummagene, which extracts columns of genes from supplementary tables. Genes are given as human symbols even where the study used another organism, and not in the table's order.

Genes (90): ANKRD22 PKIB BCAN GPR101 SFRP1 MALL ID1 INHBA GJB3 PLA2G4A ID3 CEACAM6 DUSP4 PHLDA1 DDIT4 MMP1 BACH1 OR1I1 CTH PHGDH KRT19 LHX3 ANXA2 TRIB3 GP2 PTHLH SEZ6L KLF6 AGR2 CRABP2 INHBE DUSP5 ABCA12 KRT86 FHL2 LGALS1 LRATD1 DCLK1 C2CD4A RGS4 GOLGA7B CTSV BEST1 JUN STC1 VGF DDIT3 RND3 LAMP3 BDKRB2 AREG OSCAR S100A11 SLC14A1 TMEM74 PDE2A LILRA2 S100A2 ATP6V0A4 OR51Q1 ATF3 PAEP PDLIM3 NR1D1 DNAJC22 S100A10 SQSTM1 CALCB IL6R ECM1 TNFRSF21 NIBAN1 GEM BZW1 FGF21 KRT6A CSRNP1 TNFRSF10B KCNE4 SLFN11 S100A14 MLPH HTN3 UBE2G1 SMOC1 SPX YOD1 H2BC17 ECE2 BCAT1
Column: 41416_2023_2565_MOESM1_ESM.docx-2-Up-regulated_genes

Genes (93): TNFRSF14 FZD4 PARP6 ACADSB FZD1 BMPER VAT1L MCF2L2 CA8 SLC38A11 LFNG C6orf163 CA10 ST18 GUCY1A1 HEPACAM2 PLA2G10 CCN2 MAFB RASSF9 IMMP1L GPC4 NEU4 CPAP TSPAN2 MEOX2 SGCE ZNF83 MPPED1 JAM3 YPEL3 SLC12A5 NRTN INSR KCNB1 MYRFL SPAG17 ARB2A FST GLRA3 PDE11A NRBP2 CRISP2 FCHO2 CBFB SUSD4 SPTSSB SLC7A7 TMEM170B MTURN PNRC1 NKX2-2 MPP4 PCSK2 MAP6 LYNX1 ASB16 PLXND1 PWWP3B ANOS1 IL1RAP ZNF594 GALK2 GRAMD1C IL11RA SLC26A6 SMARCA1 BLM SIRT5 GRP GSAP ST3GAL6 APBA2 NMU SEC62 MN1 LIPA OR5AN1 GABRG1 ZNF521 SAMD9 MAN2A2 C6orf120 MACROD2 VANGL2 COL4A4 RC3H1 KRABD2 LSS ANTXR1 ZNF860 MTSS1 TRPC4
Column: 41416_2023_2565_MOESM1_ESM.docx-2-Down-regulated_genes

Genes (51): ANKS1B KSR1 LMNB1 HEY1 ATF5 JPT1 TENT5A CEBPG SMOX ADAMTS9 SERPINB5 RRP7A KRT19 PINX1 SQSTM1 TNFRSF10B PHGDH WIPI1 TFF1 SLC35A2 UBE2G1 NIBAN1 AGR2 MORF4L2 MLPH CTH RND3 IGFBP2 LONP1 GMDS KRT6A CBX2 ECE2 STC2 UGP2 SNX5 ILF3 AXIN1 TACC2 SVIL BZW1 DDIT3 DDIT4 PKIB MRPL44 BDKRB2 BACE2 DIAPH3 DCK ABLIM3 AREG
Column: 41416_2023_2565_MOESM1_ESM.docx-3-Up-regulated_genes

Genes (45): OR51E1 ETV1 ARB2A MBNL3 FAM13C SLC16A10 GUCY1A1 ZNF83 COL4A4 TRPC1 ATP7A TRERF1 RGS5 SAMD9 FST GLRA3 CASD1 GPR39 CLNK SLC40A1 FGF11 SYNPO SUSD4 DDX60L CCN2 MEOX2 PCSK2 FZD4 MTSS1 ANTXR1 C1orf116 ZMAT4 IFT74 CTSO YTHDC1 ZNF521 TRPC4 SGCE TMTC1 VAT1L MN1 IL11RA ZNF346 MAFB LRRN1
Column: 41416_2023_2565_MOESM1_ESM.docx-3-Down-regulated_genes

Genes (7): AGR2 UBE2G1 KRT19 SFRP1 GMDS CTH TACC2
Column: 41416_2023_2565_MOESM1_ESM.docx-4-Names_of_CAF-induced-PNET-liver-metastasis-related_genes

Paper: PMC10991442
